Paper: PMC7827033
Gene lists read by software from the paper's tables and supplementary files (Rummagene). Names were converted to human gene symbols, whatever the organism studied; row order is not kept.

Column: ijms-22-00588.nxml--CHD_Family_Mutation
Caption: of the CHD family. CHD1–9 have all been implicated in cancers of various forms (**Table 1**)  Some human diseases associated with mutations in CHD family proteinsCHD1CHD2CHD3CHD4CHD5CHD6CHD7CHD8
Genes (8): CHD1, CHD2, CHD3, CHD4, CHD5, CHD6, CHD7, CHD8
